Paper: PMC6465581
Gene lists read by software from the paper's tables and supplementary files (Rummagene). Names were converted to human gene symbols, whatever the organism studied; row order is not kept.

Column: fncel-13-00129.nxml--Genetic_chromosomal_abnormality
Caption: of various CNS neural tissues derived from the differentiation of iPSC is presented in **Table 1**  Summary of different CNS neural cells differentiated from iPSCCLN5CLN3, TPP1GAANPC1HPRTGBA1ARSAABCD1LRRK2,?TDP-43,SOD1TRPC6, MECP2CDKL5CACNA1CTrisomy 21IKBKAPFMR1ERCC6UBE3A22q13 deletionCHMP2B, C9ORF72SCN1ASTXBP1SMN1HTTSPG3A, SPG4, SPG11, ATL1, SPASTATMFXN
Genes (19): ABCD1, ARSA, ATM, CACNA1C, CDKL5, CLN5, ELP1, ERCC6, FMR1, FXN, GAA, GBA1, HPRT1, HTT, NPC1, SCN1A, SMN1, STXBP1, UBE3A
